Gene lists read by software from the paper's tables and supplementary files (Rummagene). Names were converted to human gene symbols, whatever the organism studied; row order is not kept.

Genes (6): PTGES CTSK GAPDH TNFRSF11B TRAP TNFRSF11A
Column: JCMM-20-1128-s001.docx-0-Gene_Name
Caption: Table S1 Primers used in the mRNA expression analysis of glyceraldehyde‐3‐phosphate dehydrogenase (GAPDH), cathepsin K (CTSK), tartrate‐resistant acid phosphatase (TRAP), receptor activator of nuclear factor‐κB (RANK), osteoprotegerin (OPG), prostaglandin E synthase‐1 (mPGES‐1), tumour necrosis factor α (TNF‐α)  Click here for additional data file

Paper: PMC4882984
